Paper: PMC11949056
Gene lists read by software from the paper's tables and supplementary files (Rummagene). Names were converted to human gene symbols, whatever the organism studied; row order is not kept.

Column: jciinsight-10-171783-s273.xlsx-Supplementary_Table_4-Unnamed_2; jciinsight-10-171783-s274.xlsx-Supplementary_Table_4-Unnamed_2
Genes (151): ADGRE5, AGRN, ALCAM, ANGPTL4, ANXA1, APP, AREG, BMP2, BMP4, BMP5, BMP6, BMP8B, BTC, CADM1, CCL20, CCL25, CCL28, CD1D, CD22, CD226, CD40LG, CD46, CD6, CD69, CD86, CD8A, CD96, CD99, CDH1, CEACAM1, CHAD, CLEC2B, CLEC2D, COL1A1, COL1A2, COL4A1, COL4A2, COL6A1, COL6A2, COL6A3, COL9A3, CSF1, CTSG, CXCL1, CXCL16, CXCL2, CXCL3, CXCL5, CXCL8, DLL1, DLL4, DSC2, EDN1, EDN2, EDN3, EFNA1, EFNA2, EFNA4, EFNB1, EFNB2, F11R, FCER2, FGF2, FGF9, FN1, GAS6, GCG, GRN, GUCA2A, GUCA2B, GZMA, HBEGF, HLA-A, HLA-B, HLA-C, HLA-DMA, HLA-DMB, HLA-DOA, HLA-DOB, HLA-DPA1, HLA-DPB1, HLA-DQA1, HLA-DQB1, HLA-DRA, HLA-DRB1, HLA-DRB5, HLA-E, HLA-F, HSPG2, ICAM1, ICAM2, IGF1, IL16, IL7, ITGB2, JAG1, KITLG, LAMA1, LAMA3, LAMA4, LAMA5, LAMB1, LAMB3, LAMC1, LAMC2, LCK, LGALS9, MDK, MIF, MPZL1, NAMPT, NECTIN1, NECTIN2, NECTIN3, NRG1, NRG2, OCLN, PDGFA, PECAM1, POSTN, PROS1, PRSS2, PRSS3, PTPRC, PTPRM, PVR, SAA1, SELL, SEMA3B, SEMA3C, SEMA3D, SEMA4A, SEMA4D, SEMA4G, SEMA5A, SEMA6A, SEMA6D, SEMA7A, TGFA, TGFB1, THBS1, TIGIT, TNC, TNFSF10, TNFSF13, TNFSF13B, TNFSF14, TNFSF15, WNT10A, WNT4, WNT5A

Column: jciinsight-10-171783-s273.xlsx-Supplementary_Table_4-Unnamed_3; jciinsight-10-171783-s274.xlsx-Supplementary_Table_4-Unnamed_3
Genes (105): ACKR3, ACKR4, ALCAM, AXL, CADM1, CCR10, CCR6, CD22, CD226, CD28, CD36, CD4, CD40, CD44, CD47, CD55, CD6, CD72, CD74, CD8A, CD8B, CD96, CD99, CDH1, CDH11, CEACAM5, CR2, CSF1R, CTLA4, CXCR2, CXCR6, DAG1, DSG2, EDNRB, EGFR, EPHA1, EPHA2, EPHA4, EPHB2, EPHB3, EPHB4, ERBB3, F11R, F2R, F2RL1, FGFR1, FGFR2, FGFR3, FGFR4, FPR1, FPR2, FZD1, FZD3, FZD5, FZD6, FZD7, GIPR, GUCY2C, ICAM1, ICAM2, IGF1R, INSR, ITGAL, JAG1, KIT, KLRB1, KLRC2, KLRK1, LILRB1, LRP1, LTBR, MPZL1, MRC1, NECTIN1, NECTIN2, NECTIN3, NOTCH1, NOTCH2, NUCLEOLIN, OCLN, PARD3, PDGFRA, PECAM1, PLXNA1, PLXNA2, PLXNA3, PLXNB1, PLXNB2, PLXNC1, PODXL, PTPRC, PTPRM, PVR, SDC1, SDC2, SDC4, SORT1, SPN, TIGIT, TNFRSF10A, TNFRSF13B, TNFRSF13C, TNFRSF14, TNFRSF17, TNFRSF25

Column: jciinsight-10-171783-s273.xlsx-Supplementary_Table_4-Unnamed_8; jciinsight-10-171783-s274.xlsx-Supplementary_Table_4-Unnamed_8
Genes (48): ADGRE5, AGRN, ALCAM, APP, CD22, CD226, CD40, CD46, CD6, CD86, CD96, CD99, CDH1, CHAD, CHDH, CRYGC, EGF, F11R, FCER2, FN1, GIPR, GRN, GUCA1A, IGF1, IL16, IL2, ITGB2, KIT, LCK, MIF, MPZ, NAMPT, OCLN, PECAM1, PROS1, PTPRC, PTPRM, PVR, RNASE2, SELL, SEMA3B, SEMA3F, THBS1, TIGIT, TNFSF10, TNFSF13B, TNFSF14, TNFSF15

Column: jciinsight-10-171783-s273.xlsx-Supplementary_Table_4-Unnamed_15; jciinsight-10-171783-s274.xlsx-Supplementary_Table_4-Unnamed_15
Genes (153): ADGRE5, AGRN, ALCAM, ANGPTL4, ANXA1, APP, AREG, BAG6, BMP2, BMP4, BMP5, BMP8B, BTC, BTLA, C3, CADM1, CCL14, CCL15, CCL20, CCL25, CCL28, CCL5, CD22, CD40LG, CD46, CD6, CD69, CD86, CD8A, CD96, CD99, CDH1, CEACAM1, CHAD, CLEC2B, CLEC2D, COL1A1, COL1A2, COL4A1, COL4A2, COL6A1, COL6A2, COL6A3, COL9A2, COL9A3, CSF1, CTSG, CXCL1, CXCL12, CXCL16, CXCL2, CXCL3, CXCL5, CXCL8, DLL1, DLL4, DSC2, EDN1, EDN2, EDN3, EFNA1, EFNA2, EFNA4, EFNB1, EFNB2, F11R, FCER2, FGF2, FGF9, FN1, GCG, GRN, GUCA2A, GUCA2B, GZMA, HLA-A, HLA-B, HLA-C, HLA-DMA, HLA-DMB, HLA-DOA, HLA-DOB, HLA-DPA1, HLA-DPB1, HLA-DQA1, HLA-DQA2, HLA-DQB1, HLA-DRA, HLA-DRB1, HLA-DRB5, HLA-E, HLA-F, HSPG2, ICAM1, ICAM2, IGF1, IL16, IL1B, IL7, ITGB2, JAG1, KITLG, LAMA1, LAMA3, LAMA4, LAMA5, LAMB1, LAMB2, LAMB3, LAMC1, LAMC2, LCK, LGALS9, LIF, MDK, MIF, MPZL1, NAMPT, NECTIN1, NECTIN2, NECTIN3, NRG2, OCLN, PDGFA, PDGFD, PECAM1, PRSS2, PRSS3, PTPRC, PTPRM, PVR, RARRES2, SAA1, SELL, SEMA3C, SEMA4A, SEMA4D, SEMA4G, SEMA5A, SEMA6A, SEMA7A, TGFA, TGFB1, THBS1, THY1, TIGIT, TNC, TNFSF10, TNFSF13, TNFSF13B, TNFSF15, WNT4, WNT5A

Column: jciinsight-10-171783-s273.xlsx-Supplementary_Table_4-Unnamed_16; jciinsight-10-171783-s274.xlsx-Supplementary_Table_4-Unnamed_16
Genes (108): ACKR4, ALCAM, C3AR1, CADM1, CCR1, CCR10, CCR6, CD22, CD28, CD36, CD4, CD40, CD44, CD47, CD55, CD6, CD72, CD74, CD8A, CD8B, CD96, CD99, CDH1, CDH11, CEACAM5, CMKLR1, CR2, CSF1R, CTLA4, CXCR2, CXCR4, CXCR6, DAG1, DSG2, EDNRB, EGFR, EPHA1, EPHA2, EPHA4, EPHB2, EPHB3, EPHB4, ERBB3, F11R, F2R, F2RL1, FGFR1, FGFR2, FGFR3, FGFR4, FPR1, FPR2, FZD1, FZD3, FZD5, GIPR, GUCY2C, ICAM1, ICAM2, IGF1R, IL1R2, INSR, ITGAL, JAG1, KIT, KLRB1, KLRG1, KLRK1, LILRB1, LRP1, MPZL1, MRC1, NCR3, NECTIN1, NECTIN2, NECTIN3, NOTCH1, NOTCH2, NUCLEOLIN, OCLN, PARD3, PDGFRA, PDGFRB, PECAM1, PILRA, PLXNA2, PLXNA3, PLXNB1, PLXNB2, PLXNC1, PLXND1, PODXL, PTPRC, PTPRM, PVR, SDC1, SDC2, SDC4, SORT1, SPN, TIGIT, TNFRSF10A, TNFRSF13B, TNFRSF13C, TNFRSF14, TNFRSF17, TNFRSF25, VCAM1

Column: jciinsight-10-171783-s273.xlsx-Supplementary_Table_4-Unnamed_21; jciinsight-10-171783-s274.xlsx-Supplementary_Table_4-Unnamed_21
Genes (49): ADGRE5, AGRN, ALCAM, APP, BTLA, CD22, CD40, CD46, CD6, CD86, CD96, CD99, CDH1, CHAD, CHDH, CRYGC, EGF, F11R, FCER2, FN1, GIPR, GRN, GUCA1A, IGF1, IL16, IL1A, IL2, ITGB2, KIT, LCK, LIFR, MIF, MPZ, NAMPT, OCLN, PECAM1, PTPRC, PTPRM, PVR, RNASE2, SELL, SEMA3B, SEMA3F, THBS1, THY1, TIGIT, TNFSF10, TNFSF13B, TNFSF15

Column: jciinsight-10-171783-s273.xlsx-Supplementary_Table_5-Unnamed_7; jciinsight-10-171783-s273.xlsx-Supplementary_Table_8-Supplementary_Table_8_Estimated_cell_type_proportions_per_patient_tissue_section_in_antigen_processing_and_CAM_enriched_spots; jciinsight-10-171783-s273.xlsx-Supplementary_Table_8-Unnamed_5; jciinsight-10-171783-s274.xlsx-Supplementary_Table_5-Unnamed_7; jciinsight-10-171783-s274.xlsx-Supplementary_Table_8-Supplementary_Table_8_Estimated_cell_type_proportions_per_patient_tissue_section_in_antigen_processing_and_CAM_enriched_spots; and 1 more
Genes (11): CD82, CRYBG1, DENND2B, IL24, KLF6, MMP11, RECK, SDCBP, ST13, ST14, ST7

Column: jciinsight-10-171783-s273.xlsx-Supplementary_Table_7-Unnamed_1; jciinsight-10-171783-s274.xlsx-Supplementary_Table_7-Unnamed_1
Genes (34): B2M, CALR, CANX, CD74, CIITA, CTSB, CTSS, HLA-A, HLA-B, HLA-C, HLA-DMA, HLA-DMB, HLA-DOB, HLA-DPA1, HLA-DPB1, HLA-DQA1, HLA-DQB1, HLA-DRA, HLA-DRB1, HLA-DRB5, HLA-E, HLA-F, HSP90AA1, HSP90AB1, HSPA1A, HSPA5, HSPA8, IFI30, LGMN, PDIA3, PSME1, PSME2, TAP1, TAPBP

Column: jciinsight-10-171783-s273.xlsx-Supplementary_Table_7-Unnamed_2; jciinsight-10-171783-s274.xlsx-Supplementary_Table_7-Unnamed_2
Genes (24): APP, CD4, CD74, CD8A, CD8B, HLA-A, HLA-B, HLA-C, HLA-DMA, HLA-DMB, HLA-DOB, HLA-DPA1, HLA-DPB1, HLA-DQA1, HLA-DQB1, HLA-DRA, HLA-DRB1, HLA-DRB5, HLA-E, HLA-F, KLRC2, KLRK1, LILRB1, MIF

Column: jciinsight-10-171783-s273.xlsx-Supplementary_Table_7-Unnamed_6; jciinsight-10-171783-s274.xlsx-Supplementary_Table_7-Unnamed_6
Genes (19): CD2, CD6, CLDN3, CNTNAP2, HLA-A, HLA-B, HLA-C, HLA-DMA, HLA-DPA1, HLA-DPB1, HLA-DQA1, HLA-DQB1, HLA-DRA, HLA-DRB1, HLA-DRB5, HLA-E, HLA-F, ITGA6, SELL

Column: jciinsight-10-171783-s273.xlsx-Supplementary_Table_7-Unnamed_7; jciinsight-10-171783-s274.xlsx-Supplementary_Table_7-Unnamed_7
Genes (46): CD2, CD22, CD34, CD40, CD6, CD99, CDH1, CDH5, CLDN15, CLDN23, CLDN3, CLDN4, CLDN5, CLDN7, ESAM, GLG1, HLA-A, HLA-B, HLA-C, HLA-DMA, HLA-DMB, HLA-DOB, HLA-DPA1, HLA-DPB1, HLA-DQA1, HLA-DQB1, HLA-DRA, HLA-DRB1, HLA-DRB5, HLA-E, HLA-F, ICAM1, ICAM2, ITGA4, ITGB2, ITGB8, JAM2, PECAM1, PTPRC, PTPRF, SDC1, SDC4, SELL, SELPLG, SIGLEC1, VCAN

Column: jciinsight-10-171783-s273.xlsx-Supplementary_Table_7-Unnamed_8; jciinsight-10-171783-s274.xlsx-Supplementary_Table_7-Unnamed_8
Genes (80): ALCAM, ANGPTL4, C3, CD22, CD226, CD28, CD4, CD40, CD40LG, CD6, CD69, CD86, CD8A, CD8B, CD99, CDH1, CDH11, COL1A1, COL1A2, COL4A1, COL4A2, COL6A1, COL6A2, COL6A3, COL9A2, COL9A3, F11R, FCER2, FN1, HLA-A, HLA-B, HLA-C, HLA-DMA, HLA-DMB, HLA-DOB, HLA-DPA1, HLA-DPB1, HLA-DQA1, HLA-DQB1, HLA-DRA, HLA-DRB1, HLA-DRB5, HLA-E, HLA-F, ICAM1, ICAM2, IGF1, ITGAL, ITGB2, KLRB1, KLRC2, KLRG1, KLRK1, LAMA1, LAMA3, LAMA4, LAMA5, LAMB1, LAMB2, LAMB3, LAMC1, LAMC2, LGALS9, LILRB1, MDK, MRC1, NECTIN2, PECAM1, PILRA, PODXL, PTPRC, PVR, SDC1, SDC4, SELL, SPN, THBS1, THY1, TNC, VCAM1

Column: jciinsight-10-171783-s273.xlsx-Supplementary_Table_7-Unnamed_12; jciinsight-10-171783-s274.xlsx-Supplementary_Table_7-Unnamed_12
Genes (35): ACTB, ACTG1, ATP6V0D1, ATP6V0E1, ATP6V1F, CALR, CTSS, CYBA, DYNC1H1, DYNC1I2, HGS, HLA-A, HLA-B, HLA-C, HLA-DMA, HLA-DMB, HLA-DPA1, HLA-DPB1, HLA-DQA1, HLA-DQB1, HLA-DRA, HLA-DRB1, HLA-DRB5, HLA-E, HLA-F, ITGAV, LAMP1, M6PR, PLA2R1, SEC61A1, SEC61B, TAP1, TCIRG1, TFRC, TUBA1C

Column: jciinsight-10-171783-s273.xlsx-Supplementary_Table_7-Unnamed_13; jciinsight-10-171783-s274.xlsx-Supplementary_Table_7-Unnamed_13
Genes (64): ACTB, ACTG1, ATP6AP1, ATP6V0A1, ATP6V0A2, ATP6V0B, ATP6V0C, ATP6V0D1, ATP6V0E1, ATP6V0E2, ATP6V1A, ATP6V1E1, ATP6V1F, ATP6V1G1, C1R, C3, CALR, CANX, CD14, CD209, CORO1A, CTSS, CYBA, CYBB, DYNC1H1, DYNC1I2, FCGR3B, HLA-A, HLA-B, HLA-C, HLA-DMA, HLA-DMB, HLA-DOB, HLA-DPA1, HLA-DPB1, HLA-DQA1, HLA-DQB1, HLA-DRA, HLA-DRB1, HLA-DRB5, HLA-E, HLA-F, ITGA5, ITGB1, ITGB2, LAMP1, MRC1, NCF1, NCF4, RAC1, TAP1, TCIRG1, TFRC, THBS1, THBS2, THBS4, TUBA1A, TUBA1B, TUBA4A, TUBB, TUBB2A, TUBB2B, TUBB3, TUBB6

Column: jciinsight-10-171783-s273.xlsx-Supplementary_Table_7-Unnamed_14; jciinsight-10-171783-s274.xlsx-Supplementary_Table_7-Unnamed_14
Genes (67): ANGPTL4, C3, C3AR1, CD226, CD36, CD4, CD40LG, CD47, CD8A, CD8B, CDH1, CHAD, COL1A1, COL1A2, COL4A1, COL4A2, COL6A1, COL6A2, COL6A3, COL9A2, COL9A3, CR2, F11R, FCER2, FN1, HLA-A, HLA-B, HLA-C, HLA-DMA, HLA-DMB, HLA-DOB, HLA-DPA1, HLA-DPB1, HLA-DQA1, HLA-DQB1, HLA-DRA, HLA-DRB1, HLA-DRB5, HLA-E, HLA-F, ICAM1, ICAM2, ITGB2, KLRC2, KLRK1, LAMA1, LAMA3, LAMA4, LAMA5, LAMB1, LAMB2, LAMB3, LAMC1, LAMC2, LILRB1, MDK, MRC1, NAMPT, POSTN, PTPRC, SDC1, SDC4, SEMA7A, THBS1, THY1, TNC, VCAM1

Column: jciinsight-10-171783-s273.xlsx-Supplementary_Table_7-Unnamed_18; jciinsight-10-171783-s274.xlsx-Supplementary_Table_7-Unnamed_18
Genes (8): HLA-DMA, HLA-DPA1, HLA-DPB1, HLA-DQA1, HLA-DQB1, HLA-DRA, HLA-DRB1, PIGR

Column: jciinsight-10-171783-s273.xlsx-Supplementary_Table_7-Unnamed_19; jciinsight-10-171783-s274.xlsx-Supplementary_Table_7-Unnamed_19
Genes (15): CD40, CXCL12, CXCR4, HLA-DMA, HLA-DMB, HLA-DOB, HLA-DPA1, HLA-DPB1, HLA-DQA1, HLA-DQB1, HLA-DRA, HLA-DRB1, HLA-DRB5, ITGA4, PIGR

Column: jciinsight-10-171783-s273.xlsx-Supplementary_Table_7-Unnamed_20; jciinsight-10-171783-s274.xlsx-Supplementary_Table_7-Unnamed_20
Genes (21): CD4, CD40, CD40LG, CXCL12, CXCR4, FN1, HLA-DMA, HLA-DMB, HLA-DOB, HLA-DPA1, HLA-DPB1, HLA-DQA1, HLA-DQB1, HLA-DRA, HLA-DRB1, HLA-DRB5, MDK, MIF, TNFRSF13C, TNFSF13B, VCAM1

Column: jciinsight-10-171783-s273.xlsx-Supplementary_Table_7-Unnamed_24; jciinsight-10-171783-s274.xlsx-Supplementary_Table_7-Unnamed_24
Genes (6): COL4A2, HSPG2, ITGB4, ITGB8, LAMB1, THBS1

Column: jciinsight-10-171783-s273.xlsx-Supplementary_Table_7-Unnamed_25; jciinsight-10-171783-s274.xlsx-Supplementary_Table_7-Unnamed_25
Genes (35): CD44, COL1A1, COL1A2, COL3A1, COL4A1, COL4A2, COL6A1, COL6A2, COL6A3, FN1, HSPG2, ITGA1, ITGA5, ITGA7, ITGA8, ITGB1, ITGB5, ITGB6, ITGB8, LAMA3, LAMA4, LAMB1, LAMB2, LAMB3, LAMC2, SDC1, SDC2, SDC4, SPP1, THBS1, THBS2, THBS4, TNC, TNXB, VWF

Column: jciinsight-10-171783-s273.xlsx-Supplementary_Table_7-Unnamed_26; jciinsight-10-171783-s274.xlsx-Supplementary_Table_7-Unnamed_26
Genes (54): ANGPTL4, CD36, CD40LG, CD44, CD47, CD74, CDH1, CHAD, COL1A1, COL1A2, COL4A1, COL4A2, COL6A1, COL6A2, COL6A3, COL9A2, COL9A3, DAG1, FN1, HSPG2, IGF1, ITGA1, ITGA2, ITGA3, ITGA4, ITGA5, ITGA6, ITGA8, ITGAV, ITGB1, ITGB4, ITGB6, ITGB7, ITGB8, LAMA1, LAMA3, LAMA4, LAMA5, LAMB1, LAMB2, LAMB3, LAMC1, LAMC2, LGALS9, MDK, MIF, NAMPT, SDC1, SDC2, SDC4, SEMA7A, THBS1, TNC, VCAM1
